Paper: PMC6138439 (part 2 of 2)
Gene lists read by software from the paper's tables and supplementary files (Rummagene). Names were converted to human gene symbols, whatever the organism studied; row order is not kept.

Column: EMBJ-37-e100158-s002.xlsx-A_Rev7_MS_Gene_BFDR_0_05-Unnamed_4
Caption: found in both the AP‐MS and the BioID following NCS treatment (Fig 1A and **Table EV1**)  Table EV1  Click here for additional data file
Genes (252): DNAJA3 DNAJC11 GIGYF2 SLAIN1 MAP1B RPS7 HDLBP CDC7 HSPD1 ORC5 PPM1B HMMR RPS27 SGF29 GTF2I ALG13 WAPL RAD21 ELMO2 SMC1A RADIL KATNB1 KATNA1 TOMM40 F2RL1 NOP56 TOMM22 PALM2AKAP2 SMC2 RBBP7 PHF8 PI4KA RFTN1 POLD2 ATAD1 PRC1 MSH3 STK38 PCM1 REV3L RPS15A TIMM50 RBBP5 ATP5F1A RPL14 SSR4 KIF14 RPL11 DHX37 OBI1 PARN TP53 FASN NSUN2 TUT7 NOP58 SLC25A5 RPS3A SLC25A3 SPTBN2 SEC61A1 KIF5B MCU CFL1 ORC3 RPP25L DDX60L CHCHD3 CALM2 CLTC SLC25A6 SELENOM CPVL SLC25A11 KIF18B CHAF1A GTF3C1 EEF1A1 OGT STK38L ASCC3 INCENP CCT2 MCM7 POLR1A KIF11 PURB LAMA2 SRPRB RCN2 ITPR2 PDS5B ZNF24 NAP1L1 CEP70 RPN2 DYNC1H1 SHLD2 EIF2S2 MAP4 COXFA4 FSIP2 RFC1 TRMT1L SMC4 NT5DC2 KIF2A PES1 EIF2AK3 IPO8 UQCRC2 IGF2BP3 NCAPD3 SLC25A1 ERLIN1 TRRAP EEF1B2 ZMYM4 GTF3C5 GTF3C3 RPS6 PEG10 HSP90AA1 VARS1 AFG2A VDAC1 CHAMP1 PCLO SRPRA ATXN2 DPY30 RAI1 RPL23 RPL13A IQGAP3 FARSA TNRC6B FOXP1 EAF2 POLR2A AFG3L2 PKP2 RPUSD3 POLR2B HIRIP3 PLK1 WRN MTREX STRAP FYTTD1 DDX20 RPL38 STOML2 ARHGEF2 CAPRIN2 CLNS1A PURA ATP2A2 SUPT7L ZNF644 RPL7L1 PRRC2A RRP12 AURKA NTPCR CAD TAF5L EIF2S1 RO60 DIMT1 TET2 SCYL2 LEO1 RPL26 RCL1 INTS1 TCP1 CORO1C ERLIN2 GCN1 RPS2 EIF4A1 RACGAP1 YWHAE ZNF146 MSH2 POGZ POLR1C SNRPD1 EMC7 PSMC4 EHMT2 PRORP TXLNA KIF23 HELLS RPS13 UTP14A CCT4 EPPK1 DDX56 GTPBP1 SENP3 PHGDH RTCB SLC25A13 MACF1 THEM6 CEP350 NF1 PTPN13 NDUFA10 GK ZEB1 CBX1 STAG2 NUP188 ATXN10 GTSE1 SRPK1 GEMIN4 ESPL1 IMMT LSM12 FAM120A EHBP1 AKAP1 SMC3 CCT5 NDUFA9 INA CTTN SHMT2 PKP4 TAF6L FARSB CDC20 ALDH18A1 MEPCE LAS1L RPL7 NUSAP1 MRM3 CAPZA2 KATNBL1 SMN2 STAT3 LARS1 CAMSAP3 HSP90AB1 CLCC1 TXLNG

Column: EMBJ-37-e100158-s002.xlsx-A_Rev7_MS_Gene_BFDR_0_05-Unnamed_8
Caption: found in both the AP‐MS and the BioID following NCS treatment (Fig 1A and **Table EV1**)  Table EV1  Click here for additional data file
Genes (1426): USP7 HSPA9 TCF20 RFC5 RPL19 PYGB PHF8 NAA50 DHX30 MCM3AP DDX41 KDM1A CDC5L PKP2 CAND2 SF3A1 MECP2 TBCD REXO4 PIAS1 TRIP12 SYNE2 RREB1 INF2 PGM3 PTPN1 IGF2BP2 HSD17B12 ABCB10 BOP1 IDH3B XRCC6 CASZ1 MRTO4 SNX2 IPO9 ZNF629 NUB1 LDHB KDM6A DHX8 NOC3L PHGDH ZNF217 SNRNP70 MAT2A SUPT7L RBMX RPL34 TPP2 PRPF40A SUGP1 ASH2L MTCH1 ZNF148 HAT1 SLC25A1 MDN1 MAP2K2 SYMPK FARP1 TBCE SAP30BP SGO2 GNL2 TAF1 RAF1 LMF2 MRPS27 FOXC1 RBBP6 ZMYM4 RPL11 SPTLC1 NSD1 TMTC3 AASDHPPT PPIL4 RPS26 YTHDC1 PNO1 TOP2A PKN1 TRMT10C PYGL ATP5MG SRP9 MCM5 NNT PLOD1 TRA2B CLK3 COPA ASS1 ICE1 COIL NCAPG MAGOH FARSB TUBGCP2 RPL36A EHMT2 COX15 BLVRA YWHAQ INTS14 CAD USP39 ARID1A MED1 RRS1 SPEN NDUFA13 TOMM40 PRKAA2 RFC1 LONP1 RPL18 PPP4R3A BCORL1 UBE4B CUX1 PURA HK1 RPS3 PCCB MKRN2 U2AF2 GSPT1 ATP6V1H MORC2 SNRNP40 DLAT TWF1 MCM6 PRPF31 CHD3 DDX52 THADA SMARCE1 GTF2F2 AASS PRPF8 GPI HMGN2 PHF3 SART1 WDR33 PSMD11 PFKL CFDP1 IMMT RLF PIGK PPIE CTCF XPO5 KAT7 SALL1 TTLL12 RHOT2 TARDBP MTPAP SELENOO RPN1 COL27A1 NCOR2 TOE1 SRSF1 HNRNPAB RPL28 H3-3A CIC TAF5L RAD50 LMNB1 MTOR SLFN11 ZNF592 SRSF9 DNAJC10 NOP58 RBBP5 FBL SRBD1 ISY1 HSP90AA1 SRSF11 FDPS CALR POLRMT KIF22 ASH1L PPIH AP1G1 XPO1 NCLN YWHAZ CMPK1 HSPB1 SFXN1 COL6A5 EIF2D SLC7A5 NOC2L TAF4 SEC22B DYNC1LI1 RPS16 RPRD2 GTF2E2 EIF4A1 PEG10 CWC22 LARP4 CLN6 ANXA2 HDGFL2 SMARCD2 MRPL47 CACTIN SMARCC2 ELF2 NDUFS1 ANXA5 COPS4 TRMT5 MCCC1 RPS3A PRR12 NCOA5 HNRNPF RBM6 NCOA6 BRIX1 SH3D19 ZFHX3 HOXD13 DHX15 LIG1 ZC3H14 SUB1 ARID1B ZKSCAN4 CDK1 CCDC47 RPL10A BAP1 ZNF644 EIF2B3 RPL27 SETD2 SRSF8 YME1L1 RPL13A RPL6 FASTKD4 FLII PWWP2A POLDIP2 DDX54 HNRNPA1 IK FUS TRIO RPS13 NSUN2 ANXA7 STT3A PFN2 TIMM50 HADH NECAP2 GATAD2A PHF14 SAFB VIRMA NELFA SF3B1 CANX TOP1 POLDIP3 GSK3A NOP56 OTUB1 POLE SUPT5H ZNF280C LMNB2 GALK1 H3C13 RBM34 PGD NCBP3 ABCF1 LDHA WIZ SP1 ZBTB10 UTP15 HDAC1 UBN1 GTF2IRD2 DDX23 RPL4 ATP5PB NFRKB VDAC2 RINT1 TRIP13 MORF4L2 SUCLA2 CSK EIF2S1 TRMT1L NPEPPS SUPT3H MRPL16 NOL6 TOR1AIP1 EEF1A1 CDC40 DDX21 TAF15 ICE2 ILF3 SCAF1 WBP11 HK2 BRD4 AKAP8L NOL11 EPPK1 ZNF174 UBE2S WDR75 PDGFRB ARL1 AP1M1 AP2A2 STOML2 CCNK RFX1 GTF3C1 RBM27 GLYR1 BAZ1A FAM120A ZRANB2 KPNA6 NOL8 RPA1 HTT NBN PHF10 BCL11A MPHOSPH8 RPA2 KCMF1 RPL30 NUCKS1 MKI67 PURB CENPF UTP6 MSH2 NUP210 MACROH2A1 XRN2 P4HA2 AURKB SMC3 SEC24C CDC73 C1orf35 UCK2 RBM26 PTCD3 GNAI2 BCOR HEATR1 EMSY APEX1 DHCR7 KPNA4 MTA3 PBRM1 SMCHD1 BPTF ZZEF1 DDX6 SNRNP200 NCOR1 MINK1 KIF18B KHDRBS1 ZNF687 MATR3 STAG2 YARS1 DDX56 SRSF6 RACK1 GNAI3 PHC3 TIGAR HMG20A UBR4 MLXIP ELOA H2AC7 KMT2C GPATCH4 RCOR3 PDXDC1 RBM25 WRN EXOSC10 PSMD3 WDR43 CEBPB TMEM165 ZNF512 HACL2 HNRNPUL1 GAPDH RPSA THRAP3 RPLP0 CLPX PRDX6 TELO2 CHTF18 RAB5C KPNA1 NDUFA9 NUP155 RBM42 H4C11 FTSJ3 PRPF4 CUL3 TASOR KPNA3 HIVEP1 CWC15 NUP98 PML SETDB1 UQCRC1 SMARCC1 FAR1 FANCD2 ATF7IP PAF1 RPL37A PSMD12 IPO8 SRPRB YLPM1 BRD2 UBN2 GOLPH3 VDAC3 GTF2I RAVER1 MBD2 DHRS7B SET PRPF38A POGZ AP2M1 DPM1 HSPD1 U2AF1 GMEB2 CRNKL1 ZHX1 ERLIN2 TTC27 RPF2 GLUD1 ARPIN-AP3S2 RAB21 SUPT16H HNRNPU SENP3 MYBL2 STT3B ACSL3 RNPEP CDK11A NACC1 KMT2A PPIA QSER1 AKT2 DNAJA1 MORC3 POLD3 ESF1 KDM2A SF3B6 RFX5 PTBP2 PFKP NT5DC2 LIG3 FUBP1 IPO11 SHPK EFL1 CUL4A TNPO1 TYMS ATP2A2 TSFM DACH1 USP10 EP400 MRPS35 PCBP2 HMGXB4 MAP2K3 CD2BP2 COLGALT1 TCF7L2 INTS1 RALY SUZ12 EIF2AK2 IRF2BP2 RPL15 TECR TM9SF3 ZBTB35 ARID3B LRP1B LENG8 MCM4 HADHB ZC3HC1 RPL21 DNMT3A ARID2 SNRPD3 P4HA1 EIF2S2 ATP5MF-PTCD1 MED14 SRSF7 KMT2B DDX39A CBX2 DPF1 CSE1L USP9X PCID2 USP36 GTF2A1 NABP2 ANKRD11 PHIP MCCC2 CHORDC1 XAB2 WDR36 MAP2K1 PRDM2 NUTM1 SRSF10 ATP6AP2 BYSL PUM3 AP1B1 MICU2 GNL3 SUDS3 ATAD5 LUC7L2 RAB1B PCLO CEBPG ORC5 PNN DPF2 OTUD5 NSDHL WDR83 DYNLL2 DBT REV1 ATAD3A SRRT NKRF TET1 CHD4 MAP1S SLC16A1 TPX2 TNPO3 SART3 SYNCRIP CENPC PPM1F OSBPL8 ACADSB MRPS34 PRKAA1 NVL HAX1 BRD8 RPL18A ARF4 SAP130 DDX17 GTF2A2 PHAX FUBP3 PHB2 DOT1L RPL26 GRSF1 CBS DNTTIP2 LRIF1 PPIL3 HNRNPA0 KRI1 DIDO1 LRP1 TMEM209 WDR18 SEC61A1 PSMD13 ORC4 ZHX3 CSTF2 LIN54 ZMYND8 RBM22 RBM39 VPS52 RNF2 USP9Y H1-10 ZNF622 HNRNPL PLRG1 AFG3L2 DDOST RTCA ETF1 UFL1 NUBP2 SCAF4 PUS7 ADNP NIPBL MCM2 SRSF2 RPL37 ZNF281 SSR4 DDX3X DDX27 NUP93 PCYT1A UTP18 MTA1 TRA2A SHLD2 NCAPG2 PRPF3 DOLK STAG1 HNRNPDL MSANTD2 PHF6 CHAMP1 RBM10 TRABD CDK5 DDX19A KDM3A RPS14 GTF3C2 RSL1D1 ZFP91 POLD2 EIF5A RHEB SATB1 CAND1 RPL23 HSPA1L RBM12 PTBP1 PDS5A CNOT11 SUCLG1 IQGAP2 GPATCH8 UTP20 STEEP1 GATAD2B PPAN-P2RY11 ACTN1 RSF1 VRK1 ATRX STK24 XRCC5 PPIL2 G3BP2 GLMN RBM33 KMT2D ARID3A RECQL CDS2 MAPRE1 ACOT9 RPL5 EMD RABL3 CDKN2A C11orf58 IGF2BP3 PIGS SMARCD1 UTP14A RPA3 LRP2 TAF9B PRKDC HNRNPLL H2BC13 LAS1L ECPAS ATAD2 TSR1 CSNK2A1 KIF2A AUP1 RNF169 SLC25A13 EEF1D GRAMD1A EHMT1 ZNF516 LARS1 MRPS9 POLR2E ZNF24 AP3S1 NCBP1 ZNF362 EIF4A3 RPS27 DNAJA2 SIN3A RCC2 FKBP4 RPL7 SAP18 GXYLT1 FSIP2 CEBPZ HDAC2 EDC3 ANAPC7 SF3B5 RBM5 SMC2 COPG1 SNX6 TTN GRWD1 ZNF384 AP3M1 FIP1L1 FAF2 DHCR24 RCOR1 PRCC INTS7 ILF2 RAD21 SNRPA1 SRP14 KAT5 FLOT1 ARF1 BCL11B SCFD1 HNRNPUL2 UTP4 TRIM24 ACTN4 ABCB7 DARS2 ALG5 FNBP4 ESYT2 CBR1 NOP14 KHSRP PLK1 ZSCAN21 COQ8B DHX16 DNMBP PPP1R7 RPL23A HNRNPM DDX55 RPL3 RSRC2 RFC2 DNAJB1 CSNK2A2 VDAC1 DPY30 BEND3 SRSF4 PRP4K DCAF7 CHD1 TOR1AIP2 PKM GSE1 ZBTB21 TMED2 LEMD3 FKBP8 FOXK1 SNW1 TIMM44 PHF2 SMARCB1 GPKOW SNRPD1 DNM2 ATP2A1 CDC20 MRI1 FASTKD5 GTPBP4 REV3L RPL14 DDX18 HSP90AB1 ATG7 EYA3 BRMS1L UBE3C ITPR2 RBFOX2 NCBP2 TRPS1 KTI12 ABCF2 LUC7L3 RPL10 YARS2 TAF9 KPNA2 CDKN2AIP TKT ESS2 SMC4 MRPL19 H2AC21 VWA8 PSMD14 PELO NCAPD2 SRPRA NUP205 SKIC2 ALDH18A1 ARNT USP14 COPZ1 DNAJC11 PSMA4 NOC4L ZNF462 TEX10 SRRM2 MRPL24 SLC27A2 RRP12 XRCC1 RNF213 RNPS1 ACTB PDIA6 HNRNPD HSP90B1 CDC37 GART CTR9 PCCA CBX1 DCPH1 GNAS ELMO2 ATR GSK3B PRPF6 ECH1 USO1 ZEB2 SF3B4 PAK4 OPA1 YTHDF2 ZC3H18 GNL1 NAMPT RBBP9 WDR12 SSRP1 MTHFD1 HNRNPA3 PRIM1 MORF4L1 RBM15 NOPCHAP1 SFPQ PIAS4 SIRT1 SF3A2 LEO1 SLC33A1 POLR2H RBM14 TRAP1 UBXN6 DDX39B KIAA1143 SMC1A VPS35 HNRNPH3 NAA15 HSD17B10 NUP188 MTHFD1L STAU2 RPS18 ATP5F1A RPS23 DDX50 NAT10 ZFR PDK3 RAI1 IGF2BP1 MTA2 MRPL45 DNAAF5 SND1 DNAJA3 DIMT1 SRSF3 DKC1 NAA10 HACD3 POM121C ACOT7 MLLT6 BCAS2 TBL3 CDK11B CBX5 TRIR ELAVL1 DDX47 GFPT1 KANSL3 PRKACA E2F6 PDCD6IP COQ8A SCAF11 UBE2N WDR6 BMS1 KIF20A NDUFA10 ATRIP CSNK2B ZNF451 KNOP1 ATAD2B FLAD1 RTF1 RPN2 NOLC1 NEDD8 CSNK1E SERPINH1 SURF6 HSD17B4 PYCR2 CIZ1 UIMC1 MPHOSPH10 GNA11 NOL10 PPM1G ZNF326 PPP4R3B SARM1 ZNF292 UHRF1 UBA2 ATF3 TSNAX DLD ATP5F1B SLC25A3 ANP32E HUWE1 SPC24 MRPS22 RB1 RPTOR ATP2B1 NCOA3 URB1 DMAP1 LTN1 AIFM1 MAK16 HNRNPA2B1 CCDC12 ANXA6 PES1 NUP85 AAAS SLC12A2 LRPPRC C1orf52 ATXN10 MCM3 HRNR PUF60 CPSF7 MBOAT7 PIAS2 FARSA SEC11A RPL22 RPUSD3 EBNA1BP2 WDR70 BAZ1B HDGF SUGP2 SYNE1 HELLS ZNF770 HEATR5B MFAP1 PHRF1 LIN9 DHX9 WAC KIFBP PLEC AQR CCAR1 H2BC26 UQCRC2 SNRPE CPVL DYNC1H1 SSR3 TFAP2A HTATSF1 ZNF608 MCU BCCIP SUPT6H IRF2BP1 UBLCP1 XPO7 MBD3 MAP4K4 HMGA1 DHFR ERCC3 ADRM1 RBBP7 PRPF19 CLPB AFG2A RPS15 NUMA1 DYNLRB1 YY1 SALL2 SKIC3 MSH6 NSD3 EMC1 GEMIN4 RBBP4 BBX NR2C2 YTHDF1 RPL31 TOX4 DDX1 SEC23B PPIL1 CDCA2 RPL7L1 SLC25A11 PDS5B HSPA4L SFSWAP ITPR3 POLR3A CDC16 VPS13A PSMD8 RPS4X NFIA TTI1 SAE1 SON RPL27A HOXA13 LCOR LMAN1 FOXK2 SEC63 PQBP1 AHCTF1 BICRA CHERP SAFB2 PANK4 TRRAP RCC1 NTPCR FDXR PDCD11 PPP2R1A PDIA4 NSRP1 ORC3 HNRNPC ACAT1 PNISR GTF3C4 ARF5 ZNF280D ZNF609 SLU7 COPE MORC4 LGALS3BP INTS4 FLOT2 ERLIN1 ADAR UBTF CUL5 INCENP SLC1A5 SLC25A10 NCAPD3 NSF OAT TAF6L EFTUD2 PDIA3 PHC1 ANKFY1 AFF4 HNRNPH1 ATP1B3 WDR3 SNRPG RPL32 INTS3 SEC23A ZNF518A BAZ2A EIF6 NOP2 PSMD6 ZEB1 MDC1 GTF3C3 DDX10 ZMYM3 TMED10 ALYREF RPL8 DCAKD AARS2 NXF1 ZC3H11A ZNF536 PPME1 MAPK14 RBM28 RRP1B PLD3 NUDT4 DDX5 TAF6 PUS1 KDM2B DDX31 TBC1D4 MED23 RPS6KA3 POLR1A HM13 LMNA TOP2B IPO4 KIF2C NUP160 CTNNBL1 NELFB RBM12B LRRC41 DHX35 ARHGAP17 CCAR2 PHB1 FANCI UBA1 SNRPN VPS72 PPFIA1 TCOF1 YTHDF3 SNRPD2 IQGAP1 H2AC8 GANAB RFC3 HMGB1 SPTBN5 HIP1R USP11 PPP4R2 DHX40 MMS19 CTBP1 ZBTB33 PARP1 GTF3C5 MCMBP DHX37 TSHZ3 RNF113A CBX3 MYBBP1A UTP3 SMARCAD1 MAIP1 RPS7 TMEM33 SMARCA1 SLC27A3 TUFM CTBP2 PAXIP1 PRPF38B UQCRFS1 RPL17 SMARCA4 POLR2A GTF2F1 RPL13 INTS2 L3MBTL3 POLR3C HECTD1 ETFA COPS2 BRCA2 CLTC ACLY XPOT SURF4 SMARCA5 ZMYM2 CENPV POLH DIS3 OLA1 RANBP6 PWP2 TSPYL1 HOMEZ MLF2 RBM14-RBM4 INTS12 CHAF1A CUL4B CLPTM1L UPF1 HLTF SATB2 HNRNPH2 CPSF6 GBF1 PDCD4 CUL2 NOL9 FAM50A URB2 TCERG1 ATAD1 PPP2R2A PCNA KIF1B RPL9 HNRNPR SLC25A6 SCML2 EMC3 TMPO PCBP1 DNMT1 BUB3 BCLAF1 RPS27A MGA MRPL41 MRPS2 TIMM23 SEMA4F CLPTM1 NEFL SEC61A2 IPO5 HYOU1 PI4KA SRCAP TRIM33 EIF2S3 PDCD6 MPDU1 HDHD5 DYNLL1 MRGBP DHX38 PPIB DYNC2H1 BTAF1 YEATS2 NIP7 SULT1A1 SMARCA2 SYDE1 SRRM1 TLE3 PDHB NUP153 MRPS5 MSH3 ZNF512B FXR2 RPL35A ATP1A1 HSDL2 VPS26A BRAT1 MOV10 BUD31 GLS LPCAT1 DDX24 FEN1 ESRRA SF3B2 BRD7 C1QBP EXOSC6 TADA3 ARID4B ZNF318 PDK1 RPL38 UBR5 SNRPC TTC3 ZBTB9 PSIP1 SAMHD1 POLR1C SNRPA H1-0 PC CHD8 NIFK ZDBF2 HNRNPK POP4 IPO7 DYNC1LI2 USP48 GPALPP1 SCAF8 AHSA1 TFAP4 ARMC6 MCM7 PRPS1 OSGEP SF1 ZC3H13 SLC2A1 SUN1

Column: EMBJ-37-e100158-s002.xlsx-A_Rev7_MS_Gene_BFDR_0_05-Unnamed_11
Caption: found in both the AP‐MS and the BioID following NCS treatment (Fig 1A and **Table EV1**)  Table EV1  Click here for additional data file
Genes (1385): NCOA6 ANXA7 NUDT21 SURF4 ZMYND8 THADA LMNB1 DYNC2H1 AP1M1 TAF3 RBM15 FASTKD4 WIZ NFIA COXFA4 OTUB1 ZNF609 MPHOSPH10 PIAS4 STEEP1 AHSA1 ARID4B HAX1 ACSL3 CDK6 MSANTD2 VDAC3 RANBP3 ESF1 ICE1 ELOA VDAC2 RBM33 MYSM1 ARID3B HSP90B1 BCORL1 GRAMD1A SATB1 YARS1 SUCLA2 DOP1A ZNF24 INTS1 PPIA SNU13 LRPPRC MORF4L2 AFG2A SKIC2 ITPR3 ANLN CHAF1A RPL7L1 ECPAS NOC4L MTHFD1L DKC1 TM9SF3 CDC37 PFKP PFKL IPO9 BRD8 MPHOSPH8 RNPS1 RFC3 KDM5B HNRNPM PSMD3 SRSF2 FAR1 GTF2A1 POLR3A TMEM33 KMT2A RPL23A SYNCRIP RPL32 MCM6 PIAS2 TET1 PCCA UCHL5 NOL9 TRMT1L KNOP1 COPA PHF2 SSR4 ILF2 WBP4 KDM5A MDC1 DYNLL2 POLH LIN9 DNAJA1 CHD3 HK1 UQCRC1 MED24 TRA2A DDX18 SRSF1 TEX10 NCOA3 ZC3H14 HIVEP1 RPN2 GLYR1 WDR43 TSHZ3 MATR3 PHF10 SLC25A6 LMNA DNAJA3 SMARCC2 GSK3A GSK3B UBE2S ABCF1 SIRT1 CPVL CDK11B CNDP2 RAVER1 DCAF7 PYGB TOR1AIP2 RFTN1 NKRF TAF15 EIF2B3 SNW1 EEF1A1 DHX35 USP34 TRIP12 RBM10 RBM14 NABP2 DYNC1H1 HNRNPUL2 RNF216 MRPL45 SF3A1 SLC27A3 GANAB ANXA6 HIP1R STAU2 SRRT MCMBP FAM120A FUBP1 CHERP HNRNPH3 CSNK2B RPL18A ANXA5 NUP188 CAND2 ZMYM3 TTN DDX5 SLC25A1 BCOR NUP160 ZNF536 UQCRFS1 TUBGCP3 TOP1 RPL23 SALL2 CDC5L PCBP2 BPTF CHD8 MOV10 SENP3 PDCD6IP POM121 CLTC RPL27 H2BC26 PPIB TAF4 XRCC1 HK2 AKT2 ANKFY1 MICOS13 CWC15 FOXK2 FOXC1 TUFM AURKB SUGP2 EFL1 RCOR3 FSIP2 ZBTB35 PABIR2 PDS5A SMARCA1 ZBTB10 RREB1 DDX52 TUBGCP2 ANKRD11 ACTB POLDIP3 ATAD5 WDR6 IQGAP2 PUS1 ZNF687 DNAAF5 ATP1B3 CHORDC1 ZNF518A PRR12 CSK BUD31 RAB1B BOP1 MRPS34 MCU SUCLG1 GNL3 ORC3 QRICH1 UPF1 ZNF281 MCM3 STAG2 DPY30 FLAD1 ATP5MG IRF2BP2 PUM1 SEC24C QSER1 PC URB2 CXXC1 POLRMT PDXDC1 NOP53 SRSF7 GTF2F1 TADA3 ZNF512B CLTCL1 DPM1 FXR2 SGO2 GNAS WDR75 SEC63 SMC1A ERLIN2 DHX40 COX15 BICRA SCAMP3 TCF20 PRDM2 TRIR CBX2 MRPS27 ARPIN-AP3S2 PTBP2 KDM5C ZRANB2 HSD17B12 SLC1A5 CSE1L GMEB2 DYNC1LI1 PHF3 GNL1 KIF20A TTLL12 PRPF3 ESYT2 SRSF6 RSRC2 SNRPE SRPRB SMPD4 HDHD5 PUM3 NUP85 PGD HNRNPA3 TRABD RPL26 TKT HMGA1 VMP1 CUL2 RPS27A RBM12B KHDRBS1 BEND3 SNRPN PRCC RPL22 URB1 ACTN4 RRP1B GSPT1 TMTC3 CDK5 CBX5 POLR1C NUP210 POLR3C CBX3 DNAJB1 PDCD11 PDIA3 WDR70 LMNB2 PRPS2 ZNF608 RPL15 EIF4A1 PANK4 FNBP4 CSTF2 HNRNPR RHOT2 DDX50 KIFBP NELFB KHSRP CALR SLU7 UBA2 EXOSC7 NNT SART3 SFXN4 POLR2E BRD2 BCL11A RPA3 OSBPL8 TAF9 PPIE H2BC13 RBFOX2 NUP153 STOML2 PRRC2B YARS2 ZEB1 DHPS E2F6 NACC1 YLPM1 BCL11B FDXR ZNF174 DHCR24 RSF1 TIMM44 CD2BP2 SYMPK PELP1 EIF2D YWHAZ PSMD13 HSP90AB1 UBLCP1 RFC5 LUC7L2 CPSF7 WDR36 RNPEP ZNF644 SRSF8 RBM28 TOP2A XPO1 RBM42 TSR1 IGF2BP1 LRP1 ZMYM2 SAE1 RPS24 HADHA ARID1A LEMD3 SP1 PHC1 IPO7 PAF1 PRP4K HRNR DPF1 RBM34 TIMM50 DDOST LDHA USP10 SCAF8 RPL10 RPL27A CTBP1 TBC1D4 FLOT2 BRCA2 BBX CUL4B SEC23A DDX3X ZC3H18 MRPL44 MRPS22 POP1 H2AC1 PPM1F RPL30 ZKSCAN4 KDM6A MDN1 AAAS SLC2A1 XRN2 DDX27 MAGOH ARF3 ATAD2 PRPF38A EHMT1 HNRNPC PLOD1 GPALPP1 MRPS5 NOC3L NUMA1 RPS3A ZNF830 PDCD4 NOPCHAP1 HSPA4L KPNA1 RPL35A C11orf58 HSPA9 TRMT10C DHX30 GPATCH8 SAMM50 CUL5 SKIC3 PCCB POM121C ISY1 ASXL2 RRS1 INCENP RTCA SARM1 HSPD1 ZNF326 HDAC1 HNRNPL MTA3 SLC25A3 POGZ SRPRA GPKOW ATF7IP PRKAA2 RPL7 SNRPD2 MTHFD1 PPIL3 PRPF40A HM13 SNRPD1 MYBL2 ARMC6 FAF2 NCAPD3 SAP30BP UGP2 MORC2 ZNF592 RPS26 NUSAP1 U2AF2 NOLC1 RBBP5 TBCE SFXN1 PIP4K2C CEBPG RFX5 PAXIP1 LPCAT1 TRIM24 MLXIP TCOF1 CENPF CTBP2 GLUD1 RPS14 TSFM UFL1 IGF2BP2 DHX9 PNO1 NAA10 PCBP1 ACSL4 ETF1 TAF1 PRDM5 HADH USO1 RPL21 IQGAP1 H3C13 TMED2 PHGDH RPS4X PIGK FBRS PPP2R1A SLC25A11 HTT ANP32E HNRNPAB SNRPA XRCC5 SERPINH1 HEATR1 TBCD PHF8 MCM4 NUP205 MACROH2A1 HASPIN HSD17B10 FUS HNRNPUL1 CLPTM1L BAZ1A ZNF516 WDR33 RB1 ESPL1 HNRNPA2B1 EMC1 HSPA6 ACTN1 ATP2A2 DPF2 SET HOXA13 RPL36A NUP98 NPM1 KIF2A RSL1D1 PSMD12 AFG3L2 SACS GTF2IRD2 MCM3AP NSD3 ZBTB9 KDM2A ATAD2B MAPK14 SCAF1 RALY INTS2 AP1B1 MAPRE1 PSIP1 LIG3 TBL3 GATAD2B EIF2S2 MRGBP ESS2 KPNA2 XRCC6 WDR18 IDH3B TMEM209 VIRMA IPO5 NDUFA9 RPS6KA3 ARNT CCAR2 SP2 ATP5MF-PTCD1 ELAVL1 PKM AP3S1 DMD FAM50A SLC25A10 TAF5L PARP1 HNRNPA1 TMPO ZNF512 SNX2 SUN1 SALL1 AGPS CDCA2 AP2A2 NCBP2 TAF9B UMPS CUL4A UBTF PPP4R3A TWF1 SNRPG CTCF ARF1 TNPO1 RBM27 RFC1 ATR EMSY BYSL SNRPD3 SNRNP40 DARS2 TIMM23 PLXNA2 DHCR7 HOMEZ FBXO7 NCOR2 DDX23 BAP1 TRIM25 CYFIP2 DHX16 EXOSC8 AASDHPPT RPTOR SF3B1 HACL2 MAT2A IRF2BP1 COPG1 DDX31 H1-0 SEC24A SULT1A1 KIF2C IPO11 DLAT SART1 PURB KMT2C PES1 CUX1 PPFIA1 ZZEF1 ZNF280C ATP6V1H IGF2BP3 MCM5 RAI1 SSR3 ATXN10 BTAF1 GTF3C2 GTF3C3 NUP155 PEG10 CDK11A RPL4 PPP4R2 MAK16 KIF18B PTBP1 SEC22B NCAPG HAT1 TAF6 UBE2N BCLAF1 ZNF629 SCAF4 SYNE2 H2AC19 RCC1 PI4KA ATAD3A CDS2 HSD17B4 SND1 SEC31A PTBP3 PRPF31 RFX1 MTA1 DDX6 PNPLA6 NFIC WRN ZFC3H1 UCK2 RBM25 HACD3 DOT1L SCAF11 MRPL24 PDCD6 AIFM1 RANBP6 PWWP2A MAP2K3 EIF2S3 KIAA1143 MYBBP1A NUP93 HNRNPU GTF2F2 RBBP6 NIP7 EHMT2 SLFN11 HNRNPH1 ALYREF SMARCD2 RPL34 EIF2S1 HOXD13 TELO2 PRIM1 KAT7 FBL ERLIN1 GPATCH4 SMNDC1 PCNA PIAS1 DDX24 TRA2B MTOR ATRIP XPO5 SEC61A2 RBM22 EP400 XPOT CAND1 CDC45 TCF7L2 FKBP4 GTF3C4 SAP18 VDAC1 PLRG1 EBNA1BP2 RPS27 UTP18 FUBP3 ALDH18A1 HYOU1 ELAC2 ZMYM4 LUC7L3 ANXA2 NCOA5 ZC3H11A PPIL4 UTP15 RPL3 BRD7 UTP20 SUPT6H SMARCC1 MSH6 RCC2 ATP5F1A AFF4 PQBP1 RNF169 GAPDH SUDS3 RBM20 ARID1B UHRF1 PWP2 LEO1 DNTTIP2 NVL UBE4A HDGFL2 OPA1 CTR9 RPL9 C1QBP EEF1D ACOT9 DDX10 PML MMS19 VPS72 PRPS1 KMT2B DCLK1 RPN1 POLD3 UTP3 MRPL23 PDIA6 RNF40 SF3B5 FANCD2 ABCB10 NOP2 NELFA FARSB REV1 RPL10A DDX56 CCAR1 ARAF SMARCAD1 MTCH1 SRSF9 POLD2 PTDSS1 PHC3 CTNNBL1 BAZ1B SRRM1 USP7 HECTD1 DDX47 CSNK2A2 SMARCA2 ATP1A1 SMC3 YY1 CPSF6 ORC5 RPL31 TMEM165 BMS1 CHD4 MFAP1 ECH1 PHIP RPL6 TAF10 EIF6 XAB2 UTP4 C1orf35 DYNLL1 COPS4 PHF14 AQR GATAD2A STT3B UBA1 BLVRA MRI1 DNMT1 ZNF280D YTHDF3 SHPK NAA15 SAFB WDR12 ZBTB21 SHLD2 TOP2B LCOR ADAR NOP14 CMPK1 SCFD1 DNAJA2 COQ8A CASZ1 KIF22 YTHDF1 UBE3C KPNA3 GOLPH3 ZNF622 DMAP1 UIMC1 NOL6 SFPQ MLF2 SSRP1 RARS2 AARS2 WBP11 RPS15 PHF6 H1-10 NCAPD2 CDC73 SRSF3 GTF2E2 GNAI3 MRPL41 NCLN GEMIN4 SLC16A1 CDC20 FLOT1 HSP90AA1 RPS27L ZNF148 DNAJC11 SNRPA1 CIZ1 MARK3 COPS2 MBD3 BCAS2 ZNF292 TPX2 IPO8 TRRAP ZNF451 ASH2L RNF2 PDIA4 EARS2 INTS4 ZFR MYO19 SF3B6 RPL17 PRPF4 NIPBL NOM1 HSDL2 SPEN DYNC1LI2 ATRX PRKAA1 PLK1 PHB2 SUPT3H MAP4K4 RPF2 DBT RPSA ACAT1 DHX34 DDX54 UBR5 DDX17 WDR3 AURKA P4HA1 GRWD1 SUB1 DHX33 PNISR HERC2 YWHAQ LGALS3BP LAS1L PRPF19 DDX41 CLSPN DIDO1 PSMC1 RPS16 LTN1 SUPT16H HNRNPDL SPC24 PURA PPHLN1 ABCB7 AHCTF1 IMMT KIF4A RNF113A SCML2 TAF6L NDUFS1 EMD HTATSF1 GNA11 KRI1 DYNLRB1 RRP12 KIF3B DDX21 RPL28 RBBP7 NR2F2 PIGS HMGXB4 PSMD6 TFAP4 KPNA6 DNAJC10 SMARCA4 CEBPZ USP9X LARS1 GRSF1 MRPL4 RCOR1 MTA2 BRD4 MED14 DHFR SAFB2 SF3A2 PABPN1 ETFA NUB1 SRPK2 FLII HELLS OAT EIF2AK2 DHRS7B PIGT DIS3 RBM5 ACOT7 HNRNPA0 AUP1 UBN2 ORC4 FASTKD5 EXOSC6 TNPO3 RPL13A ITPR2 YTHDC1 SLC25A13 ARID2 MCM2 TRIO OTUD5 RPL11 RLF POLR1A RTF1 MBD2 CCNK NDUFA13 LRIF1 ACIN1 LDHB SNRPC TTI1 NT5DC2 L3MBTL3 TFAP2A TRIM33 RPL8 SIN3A UQCRC2 UBAC2 SON C1orf52 NUCKS1 IK KIFC1 TOX4 PDHB AKAP8L RPS13 IPO4 BCCIP SETD2 SRSF10 PDK1 XPO7 DHX8 RECQL ZNF384 RPS7 DACH1 REV3L ATP5F1B SATB2 RBM12 RFC2 PPIH USP11 NEDD8 MED23 SF3B4 TFDP2 APEX1 NAT10 RAD21 SF3B2 PKP2 PTPN1 HMGB1 FARSA AASS MED1 SEC23B ARF5 CABIN1 LONP1 FTSJ3 SEMA4F LRTM3 PDS5B MAP2K1 RPS18 EXOSC10 U2AF1 ZNF362 MORC3 NOL10 SUPT5H BUB3 ACADSB ECT2 CEBPB ATAD1 ZNF318 MIS18BP1 NDUFA10 RAD50 CBR1 ELF2 ZW10 INF2 CLPX PLEC SMCHD1 NSUN2 HNRNPF MSH3 CDCA8 PPP4R3B THRAP3 SF1 SETDB1 WAC CSNK2A1 LIN54 SMARCE1 LRRC41 DHX38 SURF6 PSMD11 ZNF462 CCDC47 YME1L1 PPP2R2A ICE2 ATP5PB SNRNP70 NAA50 COIL HNRNPH2 SLC27A2 MLLT6 POLE FARP1 ARF4 USP39 SUZ12 NUBP2 PARN NTPCR PRPF6 DLD ZFP91 TMED10 COQ8B GTF3C1 GART ATP2B1 RPL14 RPA1 TLE3 SRSF4 SUPT7L RSBN1 COPE DNMBP DHX15 MACROH2A2 UBN1 GTF2I MGA TCERG1 ZEB2 KDM4B RPL37A LIG1 CIC CBX1 CHAMP1 RACGAP1 MCCC1 CDC40 SUGP1 TOE1 GLS ESRRA TYMS RBM14-RBM4 RPA2 SRCAP RBMX TRAP1 USP48 VRK1 AGPAT1 HUWE1 PUS7 GCFC2 PRPF8 RAB5A SMARCB1 CENPV NAMPT NPEPPS RAF1 EIF4A3 MRPL10 NOP58 NOC2L SEC61A1 USP36 SFSWAP PPIL2 NXF1 PUF60 G3BP2 COPZ1 TSNAX NCAPG2 HDAC2 HLTF STT3A ZHX3 TOR1AIP1 DDX19A BAZ2A CRNKL1 CHAF1B H4C11 AP1G1 PPIL1 UTP6 HADHB SMC2 GTF3C5 EPPK1 INTS11 RPL38 STK26 UTP14A MKI67 INTS3 ERCC3 TARDBP NSF MCCC2 NCBP3 TECR LENG8 HCFC2 FOXK1 VPS35 PKN1 MT-CO2 GTPBP4 RACK1 CBS EIF3CL MSH2 NFRKB STXBP2 PCYT1A MRTO4 NBN AP3M1 KCMF1 NIFK KIF23 RPL13 GFPT1 DNM2 CFDP1 MRPS2 ZFHX3 RPRD2 KMT2D ANAPC7 CANX NOL11 NSD1 RBM26 MECP2 ZC3HC1 ADNP NOP56 PRKDC UBR4 PSMD4 SAMHD1 DCPH1 BRIX1 CWC22 TIGAR HNRNPK NOL8 PHRF1 RBM39 CACTIN PRDM16 GLMN NFIB NSRP1 EXOSC2 KDM1A ABCF2 TRIP13 PDK3 CLK3 PBRM1 SRBD1 TRPS1 OLA1 YEATS2 PTCD3 HNRNPD VPS26A TOMM40 CENPC PPM1G PHB1 LMF2 PPAN-P2RY11 CHD1 HSPB1 LMAN1 ALG5 ACOT8 PSMD14 RBBP4 SRRM2 SAP130 MAP2K2 OXSR1 CLN6 PELO RPL19 PYGL DHX37 PHAX RPL5 NCOR1 RPLP0 SNX6 EYA3 ANXA11

Column: EMBJ-37-e100158-s002.xlsx-B_Rev7_candidate_genes-Unnamed_1
Caption: found in both the AP‐MS and the BioID following NCS treatment (Fig 1A and **Table EV1**)  Table EV1  Click here for additional data file
Genes (14): CHAMP1 POGZ SHLD2 CBX1 MAD2L2 ZMYM4 GTF2I REV1 CDC20 SRPRB SSR4 EHMT2 ZNF644 REV3L
